Gene lists read by software from the paper's tables and supplementary files (Rummagene). Names were converted to human gene symbols, whatever the organism studied; row order is not kept.

Genes (221): AASDHPPT, ABCD2, ADAMTS17, AGPAT5, AIM2, ANGEL2, AOX1, AP3B1, ARHGAP21, ARIH2, ATF2, ATP6V1A, ATP8B4, BBS2, BBX, BTD, C19orf33, C1orf21, C2orf69, CAB39, CABCOCO1, CASD1, CASK, CCDC172, CCDC180, CCDC73, CDK5RAP1, CENPO, CEP128, CEP63, CFAP206, CLEC7A, CLTC, CNKSR2, CSPP1, CXCR6, CXorf65, DARS2, DDAH1, DDX1, DENND2D, DENND4A, DGKZ, DIS3, DNAH17, DNASE1, DOCK10, DOK5, DUSP26, EEA1, EEF1D, EIF4A1, EMP2, EMX1, ENTHD1, EPB41L3, ERI2, ERICH6, ESF1, FABP7, FAM162A, FAM185A, FAM217A, FDFT1, FXYD4, GABRA3, GALR2, GATAD1, GDAP2, GDF10, GDPD2, GFI1, GMCL1, GNL2, GNPDA2, GOLGA1, GOLPH3, GOPC, GPAT4, GPER1, GRM5, GSPT1, GSX2, GTF3C3, GTF3C6, HEPACAM, HSPA13, IARS1, IDE, IFT38, IFT54, IGF2BP3, ISG20L2, JADE3, JAK2, KLF15, KLHL9, KNL1, KRT24, KRTAP19-3, LCLAT1, LDHD, LEMD3, LIG4, LIN7C, LINGO3, LRRIQ1, LZTFL1, MAGEB16, MAMDC4, MCCC1, MED20, MGAT1, MIA2, MORC3, MPC2, MT-ATP6, MTA3, MYO9A, NADK2, NANOS3, NCAPD3, NDUFS7, NEMF, NLRP4, NOL11, NRL, NRN1L, NTNG2, NTSR2, NUF2, NUSAP1, OPA1, PAICS, PCCA, PCGF6, PDCD4, PDILT, PHIP, PIBF1, PKDREJ, PLCB4, PLEKHA5, POLA1, PPM1D, PPP1R36, PPP1R3A, PPP1R7, PRKAA2, PRKAR2A, PSAT1, PSTPIP2, RB1CC1, RGP1, RHO, RHOA, RICTOR, RPL19, RPL21, RPL24, RPL35A, RPL7A, RPLP0, RPS3, RPS8, RPUSD3, SAXO6, SBK3, SCOC, SELENOH, SESN3, SFT2D3, SGCB, SHROOM1, SIGLEC10, SIPA1L3, SIT1, SLC13A2, SLC1A5, SMC4, SOHLH1, SPATC1L, SPEF2, SPRED1, SRSF10, ST13, STK24, STRAP, STUM, SUGCT, SYTL1, TBC1D7, TBXAS1, TENT2, THAP4, THOC2, TKTL1, TMEM198, TMEM220, TMEM221, TMEM62, TMPRSS4, TOMM40, TOR1AIP2, TPP2, TSPAN10, TSPO2, UBE3A, UPRT, USP44, VPS45, VPS4A, WDR70, WFDC2, YARS2, ZGRF1, ZNF212, ZNF354A, ZNF503, ZNF583, ZNF91
Column: 13059_2015_619_MOESM12_ESM.xlsx-Intersection_VZ_G1R-G2R_IPA-Symbol

Genes (275): AASS, ACTL6A, ADAMTS3, ADAMTS9, ADM2, AGK, ALDH5A1, ANKRD13B, ARHGAP21, ARHGEF26, ARHGEF3, ARHGEF6, ARID3C, ARIH2, ARMC5, ARSA, ASPRV1, ASTL, ATP13A5, ATP6V1A, ATP6V1D, BARD1, BBX, BCOR, BIRC5, BLCAP, BNIP3L, C19orf33, C1orf21, C6orf15, C8orf58, CAPZA2, CASD1, CCDC141, CCDC180, CCDC73, CCNY, CD177, CDC23, CDH15, CDH16, CDK5RAP1, CDKN2AIP, CEP192, CFAP126, CHAMP1, CHTF8, CILK1, CLEC2L, CLEC7A, COPS7A, COPS7B, CREB3L4, CSPP1, CXCR3, CYB561A3, DCAF6, DCP2, DDO, DDX17, DELE1, DENND4A, DERL2, DERL3, DES, DHRS13, DIAPH2, DIS3, DIS3L2, DMXL2, DNAAF2, DNAH17, DNAJC21, DNASE1, DOCK10, DOCK3, DOK5, DSC2, DSTN, ECHDC2, EEF1B2, EIF2AK1, EIF4A1, EIF4E1B, ELOVL3, EPB41L3, EPHA7, ESCO2, ESRP1, EXPH5, F9, FASTK, FBXO11, FCN1, FGF13, FOXF2, FRMD6, FSCN2, GBGT1, GCG, GDAP2, GLUL, GOLGA1, GOLPH3, GPR17, GPR35, GPX3, GRID2, GSPT1, GTF3C3, GTF3C6, HCAR1, HCAR2, HCN1, HDAC3, HMCN1, IFNE, IFT38, IGF2BP3, IPO11, ITIH3, ITPKA, IVNS1ABP, KCNF1, KHDC4, KLK11, KMO, KMT2E, KRT16, KRT31, KRT84, LDHA, LIAS, LIN7A, LRRC46, MAFG, MAMDC4, MED1, MEIS2, MIA2, MIA3, MINDY3, MMD, MORC3, MOSMO, MPV17L2, MSTN, MTA3, MTMR10, MYL7, NABP2, NFKBIB, NLGN1, NLRC5, NLRP4, NPVF, NRG2, NRL, NUDCD1, NUDT18, NUDT4, NUSAP1, OLFML2B, OPN3, OR5D18, OTX2, OXT, PAFAH1B2, PAICS, PANX1, PAPPA2, PAPSS2, PDCD4, PDE3A, PDZRN3, PGM2, PHKA2, PIBF1, PIF1, PIGM, PIGN, PLAG1, POU2F2, PPP1R36, PPP2R5E, PRDM4, PRKAA2, PRKCD, PRR30, PSAT1, PTGDR, PUM2, QTMAN, RALGAPB, RANBP9, RB1CC1, ROPN1L, RPL17, RPS3A, RUNX1T1, S100B, SAXO6, SCGN, SCN3B, SDCBP, SELENOH, SFMBT2, SH3TC1, SIGLEC10, SIM1, SLC25A12, SLC25A45, SLC35A1, SLC37A2, SLC38A6, SLC38A8, SLC4A7, SLURP1, SMARCA2, SMC4, SMCO1, SNX14, SPACA3, SPG7, SPRED1, SPTBN1, SRP72, SRPK2, STIMATE, STK24, STK39, STMN3, STOML3, STX7, SULT6B1, SV2C, SYCE2, TAF9B, TAGLN2, TAS2R4, TBC1D8B, TBCE, TFIP11, THADA, TM9SF1, TMED1, TMEM235, TMEM62, TNFRSF14, TOP2B, TRIP4, TRPV6, TSPO2, UBR3, UBXN4, UCK2, VAV3, WDR20, WEE1, WNT8A, ZBTB10, ZBTB38, ZBTB7A, ZCCHC4, ZDHHC15, ZDHHC17, ZIC1, ZNF317, ZNF521, ZNF558, ZNF654, ZNF761, ZNF770, ZNF91, ZNRD2
Column: 13059_2015_619_MOESM12_ESM.xlsx-Intersection_DEHP_G1R-G2R_IPA-Symbol

Paper: PMC4376074
